Gene lists read by software from the paper's tables and supplementary files (Rummagene). Names were converted to human gene symbols, whatever the organism studied; row order is not kept.

Genes (5): F7, F2, ATP5PF, F3, F5
Column: nutrients-11-01166.nxml--Pomegranate_NFC_Fraction

Paper: PMC6567153
